Paper: PMC9498925
Gene lists read by software from the paper's tables and supplementary files (Rummagene). Names were converted to human gene symbols, whatever the organism studied; row order is not kept.

Column: genes-13-01563.nxml--Gene_Symbol
Caption: as screening conditions, ten genes were significantly upregulated and thirteen genes were remarkably downregulated (**Table 2**)  Twenty-three genes with significant differences in expressionANGPT2FSTTOXBASP1COL4A5GULP1RASGRP3PROS1TSPAN13PFN2NUPR1IL1RL1ADGRF5EPB41L3FABP5TFPI2FABP4VAMP8PBKANKRD1MMP10MRC1FGF13
Genes (23): ADGRF5, ANGPT2, ANKRD1, BASP1, COL4A5, EPB41L3, FABP4, FABP5, FGF13, FST, GULP1, IL33R, MMP10, MRC1, NUPR1, PBK, PFN2, PROS1, RASGRP3, TFPI2, TOX, TSPAN13, VAMP8
